Paper: PMC9468798
Source: Rummagene, which extracts columns of genes from supplementary tables. Genes are given as human symbols even where the study used another organism, and not in the table's order.

Column: mco-17-04-02582.nxml--Gene
Caption: sites exhibited significant differences (P<0.05), of which six sites exhibited highly significant differences (P<0.01, **Table IV**)  Verification of different top 9 methylation CpG sites in the HPV-16 group using pyrosequencingCHRM2GNG4LAMA4CHADITGA8COL11A1FGF10IGF1TEK
Genes (9): ITGA8 LAMA4 GNG4 TEK CHAD FGF10 COL11A1 CHRM2 IGF1
